Paper: PMC8303564
Gene lists read by software from the paper's tables and supplementary files (Rummagene). Names were converted to human gene symbols, whatever the organism studied; row order is not kept.

Column: jpm-11-00681.nxml--CYTOKINE
Caption: patients properly. A total of -8 molecules showed a significant result in AUC analysis (**Table 2**)  Area under the receiver operating characteristic curve (AUROC) analysis of the 18 significant cytokines. The bold is to indicate statistical significanceIP-10IL1RAPDGFBBMCP1IL17aIL15IL1bHGFIL18IL7IL2VEGFARANTESVEGFDIP1bIL6INFIL4
Genes (13): CBLIF CCL2 CCL5 CXCL10 HGF IL15 IL18 IL2 IL4 IL6 IL7 VEGFA VEGFD
